Gene lists read by software from the paper's tables and supplementary files (Rummagene). Names were converted to human gene symbols, whatever the organism studied; row order is not kept.

Genes (8): ACSM6, AKTIP, ATM, CAMTA1, CITED4, DDX21, FANCE, MAML2
Column: v1.xml-TABLE_2-Gene

Paper: PMC5984694
